Gene lists read by software from the paper's tables and supplementary files (Rummagene). Names were converted to human gene symbols, whatever the organism studied; row order is not kept.

Genes (11): CD34, DNTT, EOMES, GATA3, HLA-DQB1, HLA-DQB2, IL2RA, IL2RB, KIT, PTEN, TBX21
Column: 12885_2023_Article_11762.nxml--Gene
Caption: transcription factor GATA3 and markers of immaturity KIT, CD34, and DNTT (Fig. 2D, Table **1**)  Log2 fold change and Benjamini–Hochberg adjusted p-values of the differentially expressed genes in canine CD4+ PTCL compared to control canine CD4+ lymphocytes labeled in the volcano plot in Fig. 2DCD34DNTTKITGATA3EOMESPTENDLA-DQA1DLA-DRATBX21IL2RBHLA-DQB1HLA-DQB2IFN-yIL2RA

Genes (495): ABCB1, ACAP1, ADAMTS6, ADAMTSL2, ADAMTSL5, ADGRB1, ADGRL2, ADM5, ADPRH, AEBP1, AFDN, AKAP10, AKAP13, ALDH3B1, ALX1, AMPH, ANGPTL2, ANKRD2, ANKRD9, AP3M2, APBB3, APOE, APOL5, ARHGAP31, ARHGAP33, ARHGAP45, ARMC8, ARNT2, ARRDC3, ASIC2, ASIP, ASXL1, ATF7IP, ATP10D, ATXN1, AZGP1, B4GALT1, B4GALT6, BAHCC1, BCL7A, BIRC6, BLTP1, BMAL2, BNC2, C1R, CACNA2D2, CALCOCO2, CAND2, CBLB, CBX7, CC2D2A, CCDC146, CCDC15, CCDC30, CCDC73, CCNB2, CCNF, CCR5, CCR6, CCR9, CD38, CD68, CD80, CDC25B, CDC45, CDC6, CDCA5, CDCA8, CDK1, CDK2AP1, CDK5R1, CDKN1B, CDPF1, CDR2L, CELF1, CELSR1, CENPA, CENPF, CENPN, CENPT, CENPW, CEP120, CEP55, CFAP91, CHAF1A, CHST11, CISH, CIT, CKAP2, CKS1B, CLASRP, CLDN12, CLIC5, CLK4, CLSTN2, CLU, CNNM1, COL1A1, COL4A1, COL6A1, COQ7, CPA5, CPNE2, CRMP1, CSF1R, CSTA, CXCR5, CXCR6, CYTIP, DAB1, DCAF17, DCBLD2, DDC, DENND1C, DEPDC1B, DGKA, DIAPH3, DIDO1, DNASE1L3, DOCK1, DOCK5, DOK3, DTX3L, DUSP18, DUSP3, DYNC2I2, ECT2, EFNB2, ELFN2, ENAH, EPG5, ERBIN, ERO1B, ETFRF1, EYA2, F12, F2R, FAM110B, FAM161A, FAM185A, FAM222A, FAN1, FAS, FBLIM1, FBN3, FBP1, FBXL14, FBXO25, FBXO34, FBXO48, FBXW4, FCHSD2, FES, FGD3, FGL2, FIGN, FNDC1, FOXM1, FOXP3, FSCN1, FST, FYRD1, GFI1, GINS1, GJA9, GJC3, GLCCI1, GMPPA, GOLGA5, GPR15, GPR171, GPR183, GPR52, GRIN2A, GTPBP6, GTSE1, GVQW3, HDAC10, HDAC4, HDGFL3, HEATR5A, HECA, HERC3, HFE, HIPK3, HIVEP2, HJURP, HMGB3, HOXB3, HOXB6, HPS5, HSPG2, IGF1, IGSF3, IKZF4, IL12RB1, IL17RE, IL2RA, INCA1, ING5, INPP5E, IQGAP3, IQUB, IRF2, IRX3, IRX5, ITGA1, ITSN2, JADE2, JADE3, JAK3, JMJD6, KAT2B, KCNK10, KDM5C, KIAA0232, KIF11, KIF13A, KIF14, KIF15, KIF18B, KIF21A, KIF22, KIF23, KIFC1, KLHL17, LAG3, LAMA2, LAMA4, LDB3, LDLRAP1, LMO4, LRP5, LRRC1, LRRN2, LTBP4, LUZP1, LYN, LYPD1, MAB21L3, MACF1, MACROH2A2, MAF, MAP3K14, MAPT, MARCKSL1, MCIDAS, MCM5, MCM6, MDFIC, MED12L, MED14, MED15, MED28, MEGF6, METTL8, MEX3B, MICALL2, MMP14, MMP2, MMRN2, MORC3, MOV10, MRPS15, MTCP1, MTFR2, MTMR2, MYBL2, MYCBP2, MYD88, MYH7, MYMK, MYOM1, N4BP2L2, NACA2, NAGA, NAP1L3, NAPEPLD, NBEA, NDUFA8, NECAB3, NEK2, NEK7, NEO1, NETO1, NGF, NHERF2, NID1, NOC3L, NOCT, NPR3, NR3C2, NSD2, NSG1, NSUN6, NUAK1, NUCB2, NUDT12, NUDT13, NUF2, NXN, OAF, OASL, ORC1, ORC4, ORC6, OTUD5, P2RY10, PACS1, PACSIN3, PADI2, PARD6G, PARPBP, PBK, PCMTD2, PCNA, PEX26, PHF1, PIDD1, PIGO, PIM2, PIMREG, PIP5KL1, PKDCC, PLA2G6, PLAG1, PLEKHA4, PLEKHF1, PLK4, PLPP5, PLVAP, PLXND1, POGK, POU4F3, POU6F1, PPEF1, PPP1R1B, PPP4R3B, PRICKLE1, PRIMPOL, PRKCZ, PRPF39, PSEN2, PSTPIP1, PTGDR, PTGER2, PTP4A3, PTPA, PTPRD, R3HCC1L, RAB39A, RACGAP1, RANBP17, RANBP3L, RASGEF1A, RBAK, RBL2, RECK, RECQL4, REM1, REX1BD, REXO5, RFX5, RGP1, RILPL1, RIMS2, RIN2, RNF14, RORC, RPN1, RPRD2, S1PR1, SACK1D, SAE1, SALL2, SCML2, SDK1, SELENOO, SENP1, SEPHS1, SEPTIN5, SESN1, SF3B1, SFRP1, SGSM1, SH3PXD2A, SHCBP1, SHROOM2, SIGIRR, SLC15A1, SLC22A17, SLC25A5, SLC29A4, SLC35F2, SLC35F5, SLC4A7, SLC6A19, SLC6A3, SLC9A8, SMO, SMOC2, SNAP91, SNRK, SNX9, SORD, SOS1, SOX4, SP100, SP110, SP140, SPATA24, SPC24, SPTA1, SRGAP1, SSH2, SSH3, ST3GAL6, STAT4, STAT5B, STK38, STMN1, STOX2, STRADA, STX17, SULT2B1, SWT1, TAB2, TAGAP, TAGLN, TARBP1, TBC1D5, TCHP, TDP2, TIGD4, TIMP4, TK2, TLK1, TMCO6, TMEM134, TMEM154, TMEM171, TMEM254, TMEM26, TMLHE, TNFRSF1B, TNFRSF8, TNFSF13B, TOP2A, TOX3, TPK1, TPX2, TRAF1, TRIM34, TRIM47, TRIM63, TROAP, TRPS1, TSPAN7, TTLL1, TTR, TUBA1A, TUBB6, TUBGCP6, TXK, TXNDC11, UBE2C, UHRF1, ULK4, USP15, USP43, VASH2, VCAM1, VEGFD, XK, YBX1, ZBP1, ZC3H6, ZCCHC4, ZCCHC7, ZDHHC18, ZFAT, ZFC3H1, ZFYVE16, ZMYM1, ZNF12, ZNF134, ZNF205, ZNF275, ZNF280D, ZNF354A, ZNF414, ZNF513, ZNF532, ZNF667, ZNF692
Column: 12885_2023_11762_MOESM3_ESM.xlsx-Supplementary_Table_2A-Gene_symbol
Caption: study. The development and performance of these antibodies in dogs has been previously described [**1**]  Additional file 3: Supplementary Table 1A. Signalment and clinical features of dogs in this study. Supplementary Table 1B. Flow cytometric features of canine PTCLs. Supplementary Table 1C. Flow cytometric features of normal control nodal and circulating lymphocytes. Supplementary Table 1D. Flow cytometric features of normal control canine thymocytes. Supplementary Table 2A. Top 500 differentially expressed genes in canine CD4+ PTCL compared to control canine CD4+ lymphocytes. Supplementary Table 2B. Normalized RNA-seq read counts. Supplementary Table 3A. GSEA results for MSigDB gene sets using the Broad Institute GSEAPreranked tool. Supplementary Table 3B. GSEA results for curated gene sets using the Broad Institute GSEAPreranked tool. Supplementary Table 4A. GSEA results for MSigDB gene sets using clusterProfiler. Supplementary Table 4B. GSEA results for curated gene sets using clusterProfiler. Supplementary Table 5. GSVA scores. Supplementary Table 6A. Novogene RNA-seq QA/QC report. Supplementary Table 6B. MultiQC RNA-seq QA/QC report. Supplementary Table 7. Software programs and packages. Supplementary Table 8. Correlation of protein expression by flow cytometry and gene expression by RNA-seq

Paper: PMC10762913
